Gene lists read by software from the paper's tables and supplementary files (Rummagene). Names were converted to human gene symbols, whatever the organism studied; row order is not kept.

Genes (5): C2 C3 C4A C5 C6
Column: v1.xml-Table_2-Groupb

Paper: PMC2921533
